Source: Rummagene, which extracts columns of genes from supplementary tables. Genes are given as human symbols even where the study used another organism, and not in the table's order.

Genes (8): AGMO, AMBN, CYP19A1, NOTCH4, NT5C3B, PRUNE2, PTPN7, ZZEF1
Column: oncotarget-08-75979.nxml--Gene
Caption: according to presence of BCRs were shown in Figure 1. Among the results from **2**  Logistic regression analysis of exome array with biochemical recurrence after radical prostatectomy.NT5C3BZZEF1CYP19A1C8orf37-AS1NOTCH4AMBNOR12D3, OR5V1PTPN7PRUNE2AGMO

Paper: PMC5652679
